Paper: PMC9707422
Gene lists read by software from the paper's tables and supplementary files (Rummagene). Names were converted to human gene symbols, whatever the organism studied; row order is not kept.

Column: 13062_2022_350_MOESM1_ESM.docx-0-Primers
Caption: annotation, gene structure annotation, gene function annotation, and non-coding RNA (ncRNA) annotation (Additional file **1**)  Additional file 1: Fig S1 Flow chart of gene annotations. Fig S2 Statistics of functional annotations in the assembled cynomolgus macaque genome. A Venn diagram shows the overlap between the different programs used to calculate the functional annotations. Functional annotations were performed using Swissprot, KEGG, TrEMBL, and Interpro. Fig S3 Distribution of the divergence rate of each type of the assembled cynomolgus macaque’s transposable elements (TEs). The divergence rate was calculated between the identified TEs in the genome by homology-based method and the consensus sequence in the Repbase. Different TEs are marked with different colors. Fig S4 Collinearity analysis of MHC contig utg000348l and candidate MHC contigs in haplotype 1 and 2. We assembled two independent haplotypes by processing HiFi reads using hifiasm. The MHC contig utg000348l was aligned to assembled haplotype 1 and 2 using BLAST (v2.2.26). We obtained one candidate MHC contig and three candidate MHC contigs in haplotype 1 and 2, respectively. In haplotype 1, one contig, hltg000223l (purple), displayed collinearity with MHC contig utg000348l (gray). Some high-repetition areas have multiple comparisons, which are shown in the areas with dense lines plot. In haplotype 2, three contigs showed collinearity with the MHC contig utg000348l. They are as follows: h2tg000276l (pink), h2tg000318l (green), and h2tg000147l (only 3.05 Mb displayed here; blue). This figure shows only identity>0.95 and block>2000 bp. Fig S5 Sequence alignment of MHC contig utg000348l with candidate MHC contigs in haplotype 1 and 2. The MHC contig utg000348l was aligned with four candidate MHC contigs (h1tg000223l, h2tg000276l, h2tg000318l, and h2tg000147l) in haplotype 1 and 2 using Minimap2 (v2.24; r1122). Contig hltg000223l (gray) in haplotype 1 is nearly identical to MHC contig utg000348l. In haplotype 2, h2tg000276l (red) and h2tg000318l (blue) have no significant overlap; h2tg000318l (blue) and h2tg000147l (pink) have significant overlap with over 200 kb, but there are significant sequence differences in the overlap region. There are clear insertions and deletions in all three contigs (h2tg000276l, h2tg000318l, and h2tg000147l). Purple arrows and purple lines on each contig indicate insertions (only insertions >500 bp are shown); black bold lines indicate deletions (deletions >500 bp are shown). Lines in red, green, and blue on contig utg000348l indicate base mutations. Fig S6 Collinearity between cynomolgus macaque candidate MHC contigs and published sequences of MHC class I genes. The CDS sequences of MHC class I genes in cynomolgus and rhesus macaques downloaded from the IPD (purple) were collinearly compared with the four candidate MHC contigs hltg000223l, h2tg000276l, h2tg000318l and h2tg000147l using BLAST (v2.2.26). Contigs hltg000223l (green), h2tg000318l (pink) and  [...]
Genes (11): ATP5PF CD1A CD1C CD1D F10 F2 F3 F5 F7 F8 F9
